Paper: PMC4756791
Gene lists read by software from the paper's tables and supplementary files (Rummagene). Names were converted to human gene symbols, whatever the organism studied; row order is not kept.

Column: medscimonit-22-14.nxml--Patient
Caption: **Table 5**  This table shows data for angiogenesis and inflammation cytokine that showed the most change, or were changed in the most patients, during treatment: mean initial (I) and final (F) z-scores, change in mean z-score (Δ). Indication of which cytokines are angiogenesis (Ag) or inflammation (If) factors are givenActivin AAngiogeninDR6 (TNFRSF21)EGFEotaxin-2FGF-4FGF-6GM-CSFIFN-gammaIL-1 R IIIL-1 RIIL12-p40IL-15IL-1alphaIL-1raIL-2IL8IL-9LAPMCP-1MCP-3MCP-4MIP-1-alphaMIP-1-delta
Genes (8): C12orf57, C2, C3, C4A, C5, C6, C7, C9

Column: medscimonit-22-14.nxml--Unnamed_0
Genes (13): CCL13, CCL2, CCL3, CCL7, CXCL8, EGF, FGF4, FGF6, IFNG, IL15, IL1RN, IL2, IL9
